Source: Rummagene, which extracts columns of genes from supplementary tables. Genes are given as human symbols even where the study used another organism, and not in the table's order.

Genes (57): ADAM29, ANKLE1, AR, BABAM1, BACH1, BACH2, BLM, CD82, CHEK1, DNAJC1, EBF1, ELAC2, EPHB2, ESR1, FAN1, FANCA, FANCB, FANCC, FANCE, FANCF, FANCG, FANCL, FANCM, GADD45A, GADD45B, GADD45G, HIP1, HOXB13, KLF6, LGR6, MAD1L1, MDC1, MDM4, MRTFA, MSR1, MXI1, NQO2, NTN4, PHB1, PIK3CA, PMS1, PTH1R, PTHLH, RAD50, RAD51, RAD52, RBBP8, RINT1, RNASEL, RPA1, SLX4, TCF7L2, TERT, UBE2T, XRCC1, XRCC2, XRCC3
Column: pone.0220929.s001.xlsx-37874-1429553762_Report-TargetID
Caption: or clinically proven to be associated with BC, OvC, and/or prostate cancer (PC) risk (**S1 Table**)  Targeted genes on the B.O.P. panel.(XLSX)  Click here for additional data file

Paper: PMC6695138
